Paper: PMC8962954
Source: Rummagene, which extracts columns of genes from supplementary tables. Genes are given as human symbols even where the study used another organism, and not in the table's order.

Column: Table_1.docx-0-Gene
Caption: 2 and 3 in HRAS, KRAS and NRAS and exon 15 in BRAF ( **Supplementary Table 1**)  Click here for additional data file
Genes (5): BRAF, HRAS, KRAS, NRAS, TERT
